Gene lists read by software from the paper's tables and supplementary files (Rummagene). Names were converted to human gene symbols, whatever the organism studied; row order is not kept.

Genes (9): JAK1, TP53, POLE, FH, ARID1B, SUFU, RHOA, EGFR, ATRX
Column: pgad133_supplementary_data.docx-1-Gene
Caption: 1A. The characteristics of the patients in our data set are shown in Table **S1**  Click here for additional data file

Paper: PMC10162686
